Paper: PMC7073156
Gene lists read by software from the paper's tables and supplementary files (Rummagene). Names were converted to human gene symbols, whatever the organism studied; row order is not kept.

Column: cancers-12-00274.nxml--Description
Caption: macrophages, dendritic cells, neutrophils, Tfh, Treg, and T cell exhaustion in COAD and STAD (**Table 1**)  Correlation analysis between DCLK1 and related genes and markers of immune cellsCorCD8+ T cellCD8BT cell (general)CD3ECD2B cellCD79AIL35MonocyteCD115(CSF1R)CCL2CD68IL10M1 MacrophageIRF5COX2(PTGS2)M2 MacrophageVSIG4MS4A4ANeutrophilCD11b(ITGAM)CCR7Natural killer cellKIR2DL3KIR2DL4KIR3DL1KIR3DL2KIR3DL3KIR2DS4Dendritic cellHLA-DQB1HLA-DRAHLA-DPA1BDCA-1(CD1C)Th1CD11c(ITGAX)CD11b (ITGAM)IL12AIL1BT-bet (TBX21)STAT4STAT1IFN-gamma (IFNG)TNF-alpha (TNF)Th2STAT6STAT5AIL13TfhTh17STAT3TregFOXP3T cell exhaustionSTAT5BTGFbeta (TGFB1)CD25 (IL2RA)CD4PD-1(PDCD1)CTLA4LAG3TIM-3(HAVCR2)BTLATIGIT
Genes (35): BTLA CCL2 CCR7 CD2 CD3E CD4 CD68 CD79A CD8B CTLA4 FOXP3 HLA-DPA1 HLA-DQB1 HLA-DRA IL10 IL12A IL13 IL1B IRF5 KIR2DL3 KIR2DL4 KIR2DS4 KIR3DL1 KIR3DL2 KIR3DL3 LAG3 MS4A4A STAT1 STAT3 STAT4 STAT5A STAT5B STAT6 TIGIT VSIG4
